Gene lists read by software from the paper's tables and supplementary files (Rummagene). Names were converted to human gene symbols, whatever the organism studied; row order is not kept.

Genes (5): TLR10 TLR2 IL6 PCNA HMGB1
Column: AJA-21-393.nxml--Gene
Caption: **Supplementary Table 2**  Primer sequences used for quantitative real-time polymerase chain reactionForwardTLR2TLR10HMGB1IL-6IL-8PCNA

Paper: PMC6628737
